Gene lists read by software from the paper's tables and supplementary files (Rummagene). Names were converted to human gene symbols, whatever the organism studied; row order is not kept.

Genes (5): PSEN1, PSEN2, YTHDF1, YTHDF2, YTHDF3
Column: pone.0237368.s005.txt--site
Caption: (TXT)  Click here for additional data file

Paper: PMC7418970
